Paper: PMC3321022
Source: Rummagene, which extracts columns of genes from supplementary tables. Genes are given as human symbols even where the study used another organism, and not in the table's order.

Column: pone.0034460.s004.xlsx-TableS3-Unnamed_1
Caption: **Table S3**  The selected 155 target genes.(XLSX)  Click here for additional data file
Genes (155): ACP1, AEBP1, AFDN, AGRN, AGT, AHNAK, AHSA1, AKT1, ANKRD12, ANKRD28, ARFIP2, ARHGEF6, B2M, BAX, BCAN, BCL2A1, BCL6, BIN1, C1QBP, C7, CADPS2, CALR, CANX, CCHCR1, CCN2, CD209, CD81, CDK6, CENPC, CEP250, CEP63, CEP68, CHPF, CHUK, COL4A2, CORO1B, CREBBP, CSK, DDX5, DICER1, DLAT, DNAJA3, EFEMP1, EFEMP2, EIF2AK2, EIF2AK3, EIF4A2, ELAC2, ERC1, FAS, FBLN1, FBLN2, FBLN5, FHL2, FLAD1, FTH1, FXYD6, FYN, GAA, GRB2, GRN, GSK3B, HAO1, HIVEP2, HLA-E, HOMER3, HSPA5, IGLL1, IKBKE, IPO4, ISLR, JAG2, KANSL2, KRT19, LCK, LDB1, LIMS2, LTBR, MAPK12, MBP, MEGF6, MGP, MPDU1, MS4A6A, NAP1L1, NDC80, NDRG1, NFE2, NID1, NID2, NPM1, NUCB1, NUCLEOLIN, OAS1, OS9, PARP4, PCYT2, PDE4DIP, PDLIM5, PIK3R1, PLSCR1, PPIB, PRKACA, PRMT5, RAB14, RAF1, RAI14, RBM4, RCN3, RNF31, RRBP1, SDC2, SERPINF2, SERPING1, SETD2, SFRP4, SLC31A2, SLIT2, SMAD3, SMURF2, SNRPD1, SORBS2, SPON1, SRC, SSR4, STAT1, STAT3, SVEP1, SYNE1, TACSTD2, TAF1, TAF11, TBXAS1, TGFB1I1, TGFBR1, THBS1, TMF1, TMSB4X, TNFRSF1A, TP53BP2, TRAF2, TRAF3IP3, TRIOBP, TRIP11, UBASH3A, VCAN, VIM, VPS35, VWF, XAB2, YWHAE, YWHAZ, YY1, ZHX3, ZMYM2

Column: pone.0034460.s005.xlsx-TableS4-Unnamed_1
Caption: **Table S4**  The selected 162 between genes.(XLSX)  Click here for additional data file
Genes (160): ABCA1, ALB, ANXA2, APEX1, APP, AR, ARF6, ARFIP2, ARHGAP4, ARHGDIA, ARHGEF12, ARHGEF7, ARPC5, B2M, BCL2, BRCA1, CALM3, CANX, CASP6, CD8A, CDC20, CDKN2A, CFTR, CHUK, CIITA, COL1A1, COL4A1, COPB2, CRYAB, CTNNA1, CTTN, CXCL12, CXCR4, CYTH2, DCN, DNM1, DPM2, DUSP1, DYNLL1, E2F1, EFNB2, EIF2AK2, EIF2AK3, EIF4G1, EPHB1, ERBB2, ETNK1, F3, F8, FNBP1, FOXO3, FYN, FZD1, GADD45A, GBA1, GIT1, GJA1, GNAS, GNB1, GOSR2, GRIN2B, GRK2, GSK3B, GSN, HDAC5, HLA-C, HNF1A, HNF4A, HSPA5, ICAM2, IL23A, IL4, INCENP, IQGAP1, ISG15, ITGA4, ITGB2, KLK3, KMT2A, LCP2, LIMS1, MAP2K1, MAP3K5, MAPRE1, MDH2, MED1, MEF2A, MIS12, MLX, MMP2, MVK, MYC, NCK2, NCOR1, NDC80, NDEL1, NOTCH2, NR1H3, P4HB, PARVB, PC, PDIA3, PDK2, PDX1, PEDS1-UBE2V1, PIAS1, PIGA, PIGR, PIK3R1, PIP, PLA2G4A, PLAT, PMP22, PRKACA, PRKAR2B, PRMT5, PSENEN, PSMB1, PSMB3, PSMD2, PSMD4, PTK2, PTK2B, PTN, PTPRC, RAC1, RAD23B, RANGAP1, RGS19, RGS2, ROBO1, RPL3, RUVBL2, SCAMP3, SDC2, SDC4, SF3B1, SLIT2, SMURF2, SNX2, SORBS1, SOX5, SREBF2, STAT1, STAT3, STX4, STX5, TARBP2, TGFBI, TNFAIP3, TNPO1, TRAF5, TSNAX, TUBA1A, UBC, VPREB1, VWF, WDR77, ZNF148, ZW10
